Source: Rummagene, which extracts columns of genes from supplementary tables. Genes are given as human symbols even where the study used another organism, and not in the table's order.

Genes (166): JPH1, DDX31, POLR2I, TRPM7, NDUFV1, LZTS2, C1orf226, CLPB, CKAP2, CDH2, ASPH, UNC5C, DNAJC9, AP3S1, SELENOF, EED, CHLSN, CISD2, DNAJC11, HNRNPLL, FAM171B, MRPS6, MYEF2, PIK3CA, EZH2, RUFY3, NDUFA9, STT3B, SERPINI2, TFRC, LANCL1, CPNE1, NDUFS1, FLOT1, SLC25A10, UGGT1, CDC42BPA, UBE2D3, ANKLE2, NFXL1, TRMT10C, TOR1AIP1, ITM2B, NSA2, VAV3, DDX55, CDKAL1, EMC1, FAF2, RASAL2, DSC3, EIF2AK3, GRB2, SGPL1, PTPN1, EFR3B, KANK2, RINL, ECT2, HLA-A, XPR1, PYGB, DNAJC7, CSNK1G3, BAZ2A, RPF2, DIMT1, CSK, PALM, MRPL47, NDUFS7, PKP2, STX5, MECP2, KIRREL1, SRSF10, NDUFS3, INPPL1, PIK3CB, RAB5C, VRK1, NOP14, SEC24C, FAM171A1, MTHFD1L, S100A7, IBA57, TFG, POLR2C, NDUFV2, DTNA, CHP1, DNAJC10, ERP29, FAM171A2, CLGN, IQGAP2, ERBB2, FTSJ1, HYOU1, CBX5, RALY, DOCK4, C8orf33, FGD1, FLOT2, PRKCI, PDXDC1, HSPA12A, NOM1, DDRGK1, NCS1, NDUFA2, TNFRSF10B, LONP1, CEP89, PRPSAP2, CALML5, ERP44, PIK3R2, DDOST, AURKB, PLCH1, ATPAF2, TXNDC5, STOM, S100A9, ARHGEF2, NECTIN2, DSC2, MPG, FRS2, KIF22, PIN1, CTNNAL1, PLCG1, CNNM4, OSBPL8, GPRIN3, ANKRD26, RRM2B, ERBB4, NDUFS2, CNNM3, UNC5B, PLOD2, ECI1, LRRC47, ACOT7, CARMIL1, VAPB, AGPAT2, KIFAP3, LGALS3BP, INCENP, DSTN, DDX47, VEZT, PLOD1, SMPD4, ARHGEF5, CBR1, PLD3, PYCR2, CPD, ERLIN2
Column: mmc3.xlsx-BioID_Bait_Normalization-Gene; mmc3.xlsx-BioID_Bait_Normalization-GENEID; mmc3.xlsx-BioID_Bait_Normalization-GENEID_1; mmc3.xlsx-BioID_WT_Mut_Ratio-Gene; mmc3.xlsx-BioID_WT_Mut_Ratio-GENEID; and 1 more

Genes (62): CLGN, SLC27A4, BANF1, S100A8, ERP29, PIK3CB, IWS1, HNRNPLL, TRIM25, MICOS13, PTPN11, LRRC47, DSG1, ERRFI1, S100A7, PRKCA, TSLIG3B, PDIA4, RPA2, PDK3, PIP, FKBP5, GRB2, CBLB, UBASH3B, NANS, ARHGEF5, IBA57, ACOX1, PNKD, ERBB4, PLCG1, VAV2, S100A9, ERBB2, AURKA, CSNK1G1, NCKAP1, CPNE3, CALML5, CSNK1G3, SSRP1, KPRP, DOCK4, ELMO2, BRI3BP, CBL, PLCG2, SPNS1, CASP14, SOS1, CSRP1, WASF2, TFG, TRA2A, CTR9, RECQL, PLK1, VAV3, PPP5C, RTCA, PIK3CA
Column: mmc3.xlsx-AP-MS_Bait_Normalization-Gene; mmc3.xlsx-AP-MS_Bait_Normalization-GENEID; mmc3.xlsx-AP-MS_WT_Mut_Ratio-Gene; mmc3.xlsx-AP-MS_WT_Mut_Ratio-GENEID; mmc3.xlsx-AP-MS_WT_Mut_Ratio-Gene_1

Genes (165): PLN, CTSA, MGST1, HPS1, MYH6, IFITM3, DLK1, PPP1R12B, MLF1, HOPX, RHOBTB3, GLRX, CTSB, MGP, DKK3, ASAH1, COX7A1, TCEA3, RPL38, SFRP5, PGAM1, RPLP0, HRC, NT5DC2, RRAD, SAT1, HIF3A, TMEM245, NPPA, FABP5, FXYD1, CRABP2, MAP1B, MYH7B, PSAP, HLA-A, MFAP2, RPLP1, CHCHD10, DEK, RPL10, TGM2, MT-ATP8, RAMP1, RPS20, TECRL, RPL37, TNNT1, HNRNPA1, RPL41, ATP2A2, TPM2, ENO1, HSPA8, RPS4Y1, GP1BB, RPL23, TPT1, ACTB, SOD3, MYL12A, ZMAT3, C12orf57, MYL4, SERPINE2, RPL34, CKB, COX6A2, ALPK3, CADPS, RPS29, S100A10, CDKN1A, EEF1A2, NDUFV1, COL3A1, LRPAP1, SFRP1, NREP, NIBAN1, MFAP4, MYH7, COL5A2, HSPB1, H4C3, RGS5, COL1A1, YBX3, HMGCS1, ATP6V0B, NASP, ANKRD1, BSG, NES, RPS6, HRH2, PPP1R14B, FN1, MEIS2, RPL21, PBX1, PEG10, MRPS12, SORBS2, RPL27A, RPS11, HSPB3, GPC1, MT-ND3, MB, TNNI3, MZT2A, RHOQ, PIK3R1, COL2A1, SOD2, RTN4, DAP3, ATP1A1, MT-ND4L, G0S2, RPS27L, PPP1R1A, CHCHD2, DSTN, IDH3A, MDK, HSPA9, RPL31, MT-ND1, SARAF, FRZB, PRDX1, MYL9, RPS26, TNNT2, APOE, RPL36A, ANXA5, LGALS1, ACOT11, DNAJC15, COL1A2, HSPA5, TPM1, NEXN, CANX, FBXO32, MEST, RPS27, NPPB, PPDPF, TUBA1B, RPS12, CALD1, RPL37A, TP53I3, MYL2, PPP1R3C, STARD4, CXCL12, FSCN1, CSRP2, IFITM2, C12orf75
Column: mmc4.xlsx-scRNA-seq_DEGs-Unnamed_0

Genes (635): PPP1R3C, TAF1, DTNA, PGM5, FSTL1, CPA2, NABP1, NPR3, CXCL12, MXRA8, MAP1LC3B, H4C13, NPFFR2, TACC1, MTX3, NHS, EFS, SLC4A4, S100A4, UNC5B, SERTAD4, TRIM14, CPM, DOK6, DAAM2, TRIP6, ADAMTS15, EBF4, LAMA2, AGPAT5, PTPN13, BOK, PRKCB, SLC49A3, APMAP, AFAP1L1, CCDC68, SSR3, JADE1, RHBDF2, CD4, CAPG, CFAP54, ADGRL3, CNNM2, ESYT1, OTX2, SERPINB3, SLC45A4, EDNRB, COL6A3, GPRC5A, PDLIM3, DYRK2, ARMCX4, ARRDC4, VKORC1L1, DLK1, GMPR, EEIG1, TBX2, MAGI2, EPB41L3, LGR4, PAWR, USP31, CASP7, HMGN2, JAG1, HDAC4, SEPTIN6, HLA-DRB1, PTH1R, CPXM2, RELN, NKAIN2, SLC44A5, TRIM16, ANKRD18B, SYNE3, PHLDB3, MFAP5, SHTN1, ADCYAP1R1, FIBIN, ANXA3, NPPB, COL4A4, GRM8, SPATA13, IL1R1, PTN, ZNF503, RGS4, DCBLD1, MEIS3, B4GALNT4, GSTP1, CAB39L, EPB41L1, COL6A6, TOR4A, HAP1, CD34, SOD3, SNTA1, STK25, ADCY3, TNFRSF19, CNTFR, UNC5C, SAMD5, HSPB1, BOC, LIFR, CNTN6, NOTCH2, GPR153, APOBEC3G, CHPF, C1orf21, BCHE, FOXL2NB, DOK5, MYO1F, CHRNA1, COLEC10, E2F8, HTR1B, TNFRSF12A, PPP2R2B, IFI27L2, ID4, LIPH, SLC7A4, N4BP3, LTBP2, MRC1, PTPRF, UAP1L1, ITGA8, FOXL2, LPCAT2, SLN, PPDPF, CLEC1B, CD93, NAA30, DES, NOTCH3, ROBO4, DEPTOR, PCDH19, ZNF132, DENND2C, EDNRA, ATP10D, RHOBTB3, GNB4, KCNS3, ADGRE5, PLXNA4, ANGPTL2, PRSS35, TNK2, RCAN2, SNX18, VIM, LTBP4, DACT1, NLRP1, TGFB2, FMN2, SYT4, LMX1B, SMO, DACT3, MMP9, PTGER3, ZNF98, PRKACB, CCN1, ADGRG1, TMEM163, FCN3, ITM2A, EGR1, ZNF704, IL17RD, RALA, DLG3, ENDOD1, TXNIP, GABRA2, NPY1R, ISLR, SPIN4, ATP8A1, LRP1, ADAMTS18, LSAMP, KCNH2, LYPD6, PRDM8, ELOVL4, SSC5D, PSD, EHHADH, SOCS2, ARHGEF17, TMTC2, FAM241A, KREMEN1, NKD1, TANK, SLC7A8, CCDC183, FXYD6, CORO2B, GALNT14, SCRN1, GPC1, USP53, PCDH18, GRIN2B, SLC16A12, PLXDC1, DCN, PDE10A, PDGFRB, PLEKHA4, TMC8, SORBS2, FBLN1, ZIC1, EPHB3, TMEM200B, PDZRN3, SEMA5A, TM6SF1, VCAN, ID1, PRR16, AMOTL2, SPTBN2, CRTAC1, FGF5, APLN, GABBR1, IFITM1, NREP, LTK, DSC3, LRRC75A, SEZ6L2, DMD, PDE4B, THY1, RAPGEF5, PAPSS1, NOCT, ZNF37A, ART4, NGFR, CCDC3, WARS1, ZNF99, SEL1L3, PLD5, H1-5, TMEM170B, SLC1A4, PECAM1, ATP1B2, IL17RC, PTX3, EMILIN1, PLEKHA2, PDP1, RCN3, ENTREP2, SPRY2, LRFN5, ALX1, RETREG1, FADS3, CALHM5, BMP4, COL21A1, ALPK3, TMSB4X, HIVEP2, CCL2, TNFRSF9, IL32, SNAI2, FBLN2, EIF2B2, RNF41, HEY2, MMRN1, ARRDC3, RPRM, CD248, MTURN, NDRG2, PRDM6, ATRNL1, GSDMD, FRZB, COL6A1, EGF, MYO15B, TSPAN11, PIM3, TBX1, CAVIN3, TBX15, LRP1B, TBX20, MSR1, BMP10, MTUS2, GUCY1B1, SEMA5B, NYNRIN, GULP1, TMEM45A, SDC2, PRKG1, RASL10B, FABP5, LGI2, TPCN1, C6orf141, ZNF469, IGF2, RANGAP1, ANGPT1, NEFL, GUCY1A1, ADCY4, NAALAD2, INO80C, L1CAM, IGDCC4, PDGFB, CDH11, C3orf70, FKBP7, LRRN3, PGD, RRAGA, EBF3, TNS1, ACTG1, BCAM, SNX7, IL18R1, EMCN, CERCAM, NEURL1B, ZDHHC9, RNF217, THSD4, LRRC32, KLF12, CEACAM21, SMAD1, NPY5R, NOS3, RSPO4, TRIB2, SOX8, SLIT3, THUMPD1, CLEC12B, LPAR2, ROR2, CPEB2, RGS14, MAF, EGFLAM, SLC12A2, RAB3B, ARHGEF25, LY6E, LEF1, LIMCH1, PCOLCE, SPNS2, ANK3, AFAP1L2, CDK6, GDF6, VOPP1, LRRC61, THBS4, ADAMTS3, ICAM2, LMOD1, DCLK2, BST1, LRATD1, SLC35F2, LIX1, GALNT1, KCNE4, SERPINF1, FLNB, RPS6KL1, MCTP1, ATP8A2, HYI, SERPINE1, PALM2AKAP2, SHOX2, WFDC1, SLC43A2, GPX7, CD82, FREM1, STRA6, ZNF214, PLEKHG3, RGS6, GPC4, SMAD9, TRIM4, RSPO3, NES, FHL1, EFNB3, LOX, LRRC55, CCDC80, CALHM4, CMKLR1, KCP, INPP4B, OBSCN, COPZ2, ACTA2, CSRP2, SPEG, RNF150, AJM1, SOD2, SNTB1, PLVAP, NAB2, PLA2G4C, GIMAP7, FBXL5, NUP62CL, COL5A3, RASSF2, SMS, LHX6, STARD9, VAT1L, STOX2, LGALS3BP, MFAP2, HDAC9, COLEC11, RYR2, H3C8, DOCK10, PRCP, CPED1, SRC, PYGO1, CACNA1C, TENT5A, CCDC102B, GBX2, FRMD6, HLA-DPA1, HES4, PLTP, PDE3A, FAM89A, GNA14, YPEL2, GFPT2, XPO6, NALF1, TGFBR3, MSRB3, SLC35D1, CTNNA3, FILIP1L, RGS20, SLC38A1, BMP6, EMP2, USP54, DGKI, ARHGAP6, LDB2, S1PR5, ADAMTS9, COL6A2, EDN1, UNC13B, MGAT3, CALHM2, EIF2AK3, DUSP8, CALCRL, TGFBRAP1, BAMBI, PTPRD, TMEM120A, MPP3, DDR2, FBN1, UBA7, GABRB2, SYNPR, CCDC8, ST6GALNAC5, PLAT, IL33, HTRA3, SFRP1, COL3A1, KLHDC8B, FBLL1, HAND1, CRB2, PLCG2, CRIM1, EDIL3, PERP, TLN2, EPHA2, ARHGEF28, FAM43A, VEGFC, TSPAN7, CLEC14A, FGFR2, AFMID, HVCN1, ENO2, GSAP, FUT8, TSPYL5, LTBP3, ZNF559, PLEKHA5, RYR3, RERG, MCF2L, INTS6L, KCNN3, SLIT2, CAV1, SH3BP1, CFAP251, MEIS1, STK38L, NRG3, TSPOAP1, KIAA1217, H3C11, HEYL, CELF2, CAND2, CYSLTR2, HAS2, FAM110B, PAX9, CDH20, CADM4, RAB7B, KCNC3, MRC2, PALM, ELK3, SULF1, GFRA3, MARCHF4, CD274, MDK, PAG1, FRMD4A, SYT1, RAB3C, ZIC4, C1QTNF3, RTL10, SNAP25, COL16A1, FOS, XRRA1, TBX18, COL1A1, TNR, PALD1, NMT2, RGS2, ANKRD1, GRIA3, SLC60A1, TXNDC5, TSHZ2, STX12, COL1A2, PGF, SAMD4A, ARFGEF3, TMEM178A, MAB21L2, ABO, SMAD6, RHOB, ARHGEF10L, PPP1R14A, ARHGAP20, CSPG4, TMEM235, HAND2, MASP1, TMEM273, ZCCHC24, PARM1, SYNGR2, PDE1C, DTX3, MTMR10, TTC34, SLC8A1
Column: mmc4.xlsx-RNA-seq_DEGs_exp_1-Unnamed_0

Genes (2268): BCL7B, KALRN, DPYSL4, ABCG1, FNDC3A, ONECUT2, PPARD, UBE2Q1, CFAP161, RCN1, LPAR2, SH3D19, SLC25A30, TPM4, LYPLA2, GDPGP1, ZNF610, CRMP1, MGAT5B, FIGNL2, PRND, ITGA6, ADAM10, LDHB, HELB, PSEN2, SEC24D, SELENOF, ZFP36, TACR1, CDH7, IGF1, ADAMTS4, MSMO1, MAPK1, WSB1, SERPING1, SLC38A2, RAB31, CDK2, PLA2G3, GGTA1, ZCCHC7, S100A16, MEF2A, ENO2, GDF11, MB21D2, ATP1B3, SNTB1, SEMA7A, TNFAIP3, MCM3AP, CD53, F3, BTBD3, DENND2B, PPP1R18, H3C12, MAP4K5, HDAC5, IFIT5, WNT5A, LPIN2, BCOR, GPC3, TMEM184B, FAM43A, AREG, IL17RD, FAM124B, RASSF2, NDN, SLC2A3, PLA2G4C, RNF170, FILIP1L, IFIH1, TMEM109, MIXL1, PTPRE, CSGALNACT1, STIP1, NDST3, EBP, FAM13C, CMBL, ALDH1A3, TSPAN11, DOCK2, GALNT5, ABLIM3, MFSD6, HMCN2, MCF2L2, DUOX1, DNAJB2, PRRG3, ANGPTL2, PFN1, ZMAT1, ENTPD4, AEBP1, RIN2, SORBS2, DRP2, CORO1C, E2F1, GFPT1, RHOC, NEURL1B, MYO9B, ACVR2B, IER2, HCLS1, PRMT2IP, ABCC6, DEPTOR, BHLHE41, PBX1, FANCE, SLC16A3, BGN, AHSA1, CEBPB, S100A3, RABGGTB, CARF, KIT, KCNN2, DOCK10, CDK2AP2, LIFR, TAB2, GBP5, CCL2, SPCS3, SYT2, OPHN1, STXBP1, CLASP2, BMERB1, FRMD4B, SYT4, SESN3, HLA-DPA1, VLDLR, BMP6, RAPGEF6, MGAT5, CSPP1, LXN, TPM3, CSAD, CACNA1C, EDN1, ZFPM2, SEMA5B, SSH1, RTN1, MSN, ZDHHC18, EMP2, AGPAT2, PLEKHG1, PWWP3B, ZNF83, SIRT6, B4GALT1, ZNF710, NAB2, C2orf68, FSTL5, NRARP, GADD45A, S100A10, KCNG1, ID1, GRPEL2, RNF213, CMKLR2, AP2A2, PLEKHB1, HS3ST2, RAP1GDS1, COL6A2, MAP2K6, MYBL2, NBPF15, AMOTL1, PKMYT1, CLDN6, H2BC11, MFAP2, TMEM163, GPR146, UBE2S, LONRF1, PTPRG, ZBTB25, LDLRAD3, GAP43, ZNF26, KCTD18, RNF122, NMRK1, GPX1, ANGPT2, COPA, MAP2K3, PTPRB, MALL, FOXJ2, TNFRSF4, ZNF568, ZBTB8A, NINL, ETV1, GREB1L, GABBR1, TRIM2, LYL1, PKD2, ANXA11, EDA2R, RAB6A, SELENOS, HS3ST3B1, PGM5, PITPNM1, SULT2A1, CANX, HOXB4, PLEKHO2, RASGEF1B, GABRE, GRAP, NIPA2, IL11RA, ZBTB26, HGD, CYP2S1, C5, MAGEF1, TMEM184A, CFAP20, ACOT11, SOX6, LY6E, METRN, MOAP1, ANKRD36, BAG3, KLHL23, FCMR, KLF7, CTBS, HDAC9, FIGN, LMAN1, PTHLH, CASP9, CRK, CITED2, DGLUCY, CD46, SV2A, ESPL1, LPCAT2, AKAP1, MAP3K7CL, SLC25A29, PDGFA, C1orf54, MYLK2, SPHK1, BRSK1, CAPN5, LRRC1, KCNK6, HOXB9, ZFP90, RPS6KA5, BEST3, SLC4A7, PCDHGA11, RTCA, ZNF626, ZNF528, PELO, MVB12A, SLC24A1, CMIP, CDH10, TMTC2, ARHGAP45, QPCT, TMEM235, LIPE, RNPEP, EHD4, RAPGEF5, LMX1B, IGDCC3, OXTR, ZFP36L2, DVL1, TSPAN14, CREM, IGSF1, AMIGO2, IL18, NCR3LG1, YES1, KLHL14, PPM1L, ARID5B, ZNF641, ZMYM3, GPRC5A, STRAP, LCP1, MLKL, SORL1, SOCS3, ATP11B, METTL16, MAP3K13, PPP1CA, HPRT1, CPN1, H2AC13, RB1, TMEM233, TSPAN5, ZNF132, HLX, FOSL2, OIT3, ALDH1A1, ABR, CIAO2B, DUOX2, CXCR4, SERPINB1, DCAF4, LUZP1, DNAJA4, CLMB, PIK3C2G, APOE, BMX, PHPT1, DIO3, SRF, AMOTL2, SCD, PLEKHF1, UGT2A3, NPAS2, TMEM144, CDK17, SLC37A1, CNTRL, DPP4, ADAMTS5, SIK3, TEP1, DOK5, DBI, EIF4EBP1, PLP2, TLCD4, CRB3, HDAC1, NECTIN1, ARHGEF12, IDH2, STIM1, JMJD6, OAF, TMBIM1, PPP1R9B, WASF3, PFKFB3, ZFAND2A, BMP8B, SPINK1, EGLN3, DHCR7, PITPNM2, FZD3, GLDC, MMD, MMP28, BPNT2, PTPN1, TBX1, APOL2, HMGN4, KIF26A, SNX29, FRAS1, PKIG, LTBP4, EDEM3, RHEB, MAP1S, MVB12B, ZNF431, OGDH, CORO6, TNFSF9, SYTL2, EPB41L4A, TUBE1, ALX1, NEO1, ELF3, TIAM1, SATB2, DYNC2LI1, CD55, SLC26A6, NISCH, GPM6B, SYNJ2, TAF13, SPRY1, JDP2, MAP1B, FLRT3, FAM53B, LPCAT3, BRPF1, SLC39A11, CRY1, EPPK1, SRPRA, DNM2, TSPAN13, NUP188, ENTREP2, TDO2, TMEM150A, FOXC1, SKI, NMNAT2, ATP6V1G1, ZNF467, ZNF737, MATCAP1, COL6A6, SLC17A9, DDIT4L, RAB11FIP4, PICALM, COL18A1, FKBP4, HAPLN3, STAB1, ZNF883, ASF1B, NPDC1, AIM2, CREB5, RTL8C, TMEM154, REL, GFPT2, POLH, PDE1B, KCNK1, ANPEP, CNTNAP1, CD248, SFRP1, PHF1, B3GNT2, SOX13, CCDC85A, FADS3, ARHGEF37, BZW1, INSIG1, PLPP1, CHRM3, CD81, ATP1B2, NUDT4, PHACTR1, TNFRSF10C, ARGLU1, IMP3, INPP5A, USP13, CACNG8, EDNRB, PCDHB13, ADGRF5, MAOA, ACOT7, H2BC5, SYNGAP1, RTN4, HRAS, NQO1, SERTAD1, PTK7, FAM89A, ATP6V1E1, REV3L, FNBP1L, ARVCF, PROB1, AQP1, NUDT15, UBC, UBXN2A, PLEKHB2, GRM2, TXNDC5, S100A6, ALPK1, SLC20A1, CYSLTR1, AGT, AR, PITPNC1, SLFN5, MFSD12, OBI1, KHDRBS3, SCART1, CACNA1A, IRF2BP2, MYO1C, FSD1, HACD4, KLF3, MARCHF8, ACTA1, CYB5B, TNFAIP1, RTL8B, SLC25A37, TRIM9, ARMCX4, ZNF577, IRF6, GCH1, IGFBP6, HSPD1, TRIM5, NOS3, CD9, SEMG1, ARHGEF17, TRPV6, THBD, STOML3, SLC24A2, CLEC1B, SETD3, CAPG, TGFBRAP1, LIX1L, FXYD5, CAP1, STX11, CAVIN3, CPNE8, OTX2, ZIC4, GSE1, PAQR4, ATG16L2, PSAT1, ZNF708, PEX5, ARAP2, ANXA4, GSDMD, H3C10, RCAN2, APOC3, PDE7B, GNB2, MNMIP1, YWHAH, LYN, DESI1, TMEM179, ITIH5, SEMA6B, CLIC1, CSF1, CFAP97, EGFLAM, ADAM23, TNFSF4, TNFRSF10B, CCT8, STK40, ALKBH5, MYH10, MCHR1, TNFRSF14, GPIHBP1, CDT1, MPPE1, ZNFX1, STK17A, ITPR1, SLC7A1, CUBN, CALM1, SLC39A13, ZNF605, PTPRF, CLSPN, GSDMB, CD274, HSP90AA1, HHIP, SPINT2, CHST9, MLLT11, CTTNBP2, AP1M2, EXOC3L1, IL12A, FLII, SPINT1, HTR1F, RIMS2, SLC16A1, NOVA2, GNG7, ANKRD6, SBDS, G3BP1, MTPN, F2RL1, CHCHD3, CCNJ, DLG1, MARCHF2, AJUBA, VEGFC, SERPINI1, CDC14B, CLEC2D, EFCAB13, TMPRSS6, STK36, IQGAP1, PDZD2, ARRDC3, CDH5, CPXM2, CRIM1, CRISPLD1, DAB2, NSMCE1, BAIAP2L1, PIGZ, ALDH6A1, UBL4A, CDK5RAP3, SMARCA5, PPP1CC, MICAL1, BAIAP2, CELF2, RELT, CRACD, SREK1IP1, THY1, COL13A1, PPP3CC, SPTBN5, REEP2, TRIB1, HNRNPM, ESM1, BAHCC1, TSC22D3, IDH1, PCDHGA2, ARSL, SEZ6L2, HSPA1B, TBC1D4, ST6GALNAC3, CDC14A, RPS6KA1, TMOD2, TTC21A, MARVELD2, SHOX2, UNC13A, OR8D4, SLC36A1, CRYBG2, PLXNA2, SLC25A22, DOT1L, DTX1, MCM4, ASH2L, NFIL3, LAMA3, RGS7, KIFC1, HVCN1, EPHB6, WSCD1, S100A11, ITGB1BP1, CCNG1, RNF2, GSTA2, HOXB3, SLC40A1, HMGA1, NCEH1, MAP2K1, GLRX3, PNPLA8, CA13, BMP10, CTSE, MYL12A, CCNB2, TSC22D1, C19orf12, CAV2, CASKIN2, RHOA, PI4K2A, ZNF618, HKDC1, TAPT1, CHSY3, RGMB, EFNB1, DLL4, BRMS1L, IL3RA, DNAH1, POMP, CHST3, DPP3, ACAT2, RHOB, TKFC, CCDC191, PIK3C2A, MAP4K4, FOXL2, HPGD, ACSM2B, RNF144B, PHLDA1, TMEM156, ZNF185, MYLIP, SNRNP200, FZD9, AURKB, EVA1B, PTGR2, WBP2, NDRG2, TPCN1, MACC1, EXT2, PTPRS, SLC46A3, SIAE, TMEM170B, DIPK1C, PRXL2C, IQSEC1, LIMK2, KBTBD11, HERPUD1, AKT1, NRBP1, CLEC14A, MRI1, MYO5B, GGCX, CLEC11A, LCORL, DTX3, ARRB1, SDC3, MNT, DAP, FETUB, NDEL1, CHD3, KNL1, KRT19, ELOVL1, PPARGC1B, SPATA20, ITPRIP, MYOZ2, RHOJ, GRPEL1, PTPN5, PHACTR2, BACH2, FBXO21, TCN2, PODXL, TRIM4, KLF11, CPQ, NPIPB3, PDE4A, RALGAPA2, G6PD, GPI, TCEANC, FMNL3, SEMA3F, ATP2A2, CCRL2, SLC35B3, NKAIN2, NBPF1, PEA15, EMP1, H3C7, CDK9, PRPS2, PTMA, EDIL3, KCNJ2, PLSCR4, CUL9, CKAP2L, MCUB, FLNB, SLC27A2, SLCO5A1, PROCR, PLK2, IDH3A, RASEF, HECW2, AGL, FOXP2, COBLL1, RGS4, ZNF571, BCL2, THBS1, PTK2, SEPTIN10, TPBG, MFAP3L, DHCR24, SEL1L3, CENPI, FBXO2, ADCYAP1R1, COLEC12, P4HA1, RALY, IGFBP3, TXNDC9, GK, FLT1, GPR4, MST1, OSGIN2, JUND, C12orf57, CCDC74B, KLHDC8B, EPHB3, GDF7, SLC49A3, MPC1, CALR, CPEB2, DECR1, PLXND1, NOS2, MUC12, MANF, ITPRID2, TPST1, AP3M2, FLNC, CAPZA1, RHEBL1, SP6, GPRIN3, CARD6, VGLL4, SSBP3, WDR37, NIBAN1, KCNH7, PC, SLCO6A1, FAM20C, HIVEP2, IL33R, SERPINA5, PEG10, RAPGEF1, DOCK5, PKIA, EPB41L1, LTBP2, HCFC1, UNC13C, MOB3A, TUT7, SRD5A3, ABCC2, MTUS2, GSN, LLGL2, LMF2, HMGCR, AKAP11, ANKRD9, MAFG, PSMD8, ZSCAN30, ALPK3, BDNF, EFEMP1, SEMA6D, SPATA6, NDUFAF4, FUT1, EHHADH, ANO7, PCMTD2, FOXP1, FAM78A, MX1, NR4A2, MAN1C1, EGFR, SRPX, FSBP, MYZAP, LIMD1, PRSS51, ZIC2, CAVIN2, EGFL7, SERPINF2, MEF2C, SELL, AGPAT4, MMP16, LGI2, FRK, MTHFD2, GOLT1B, CDH26, ITPRIPL2, SYN3, CD1D, PRNP, CXCL8, HSP90AB1, KCNK5, SIPA1L2, ABLIM1, HYAL2, TFF1, LINGO2, P3H2, C3, MYO1F, IVNS1ABP, YRDC, VASP, CD6, TPD52, RHOBTB2, TCF19, JMJD1C, ZNF559, FOSL1, BOC, SIPA1L1, CRIP2, DYRK4, PIK3CG, LRIG3, SNRK, ZBED3, MIER2, LRRC4, SHISA5, NHERF2, GIMAP5, CCDC180, CREB3L2, CCDC74A, KCNQ3, PCDH1, HARS1, ADARB2, HES6, PSMC3, LYNX1, SPEF2, STIM2, GRB10, THRB, FAM184A, MPI, ATCAY, ARID5A, ZBTB18, ILDR2, ADAMTS1, MED27, DEGS1, FCER1G, TMPRSS11E, ORAI1, IFITM1, SEMA3B, ZFP36L1, CELF1, TLE1, SMAGP, HMCN1, EPS8L2, ETS2, PPP5C, GPR3, SLC9A7, UBLCP1, SPATC1L, DLGAP3, SBNO2, ARAP1, SH3BP4, CAMK1, RIMKLA, GNL1, PTS, ZEB2, TM4SF18, FRMD4A, ETS1, ZNF84, KLF2, TNS3, BAG6, ADAMTS9, PSKH1, ASIC2, ITPR2, SPRED1, LINGO1, ATP5F1B, CPM, NAXE, CSF1R, CERK, MRPL22, NCOA5, ADGRL4, ETV4, SLC48A1, GUCY1B1, LRFN4, MLLT6, MCTP1, TMEM204, KLRG1, HSPA1A, LAD1, PER1, PIK3C2B, TTC21B, XRRA1, REXO5, DUSP7, UIMC1, SH2D3C, MAPK6, SULT1C4, CHAC1, IFIT3, ATOSB, MTTP, PNP, LAP3, TMEM42, CRHBP, SLC37A4, ROBO1, DZIP1L, PLEKHA1, KLHL5, UBE2M, ATP8A2, HIVEP1, FOSB, BMPER, IPO7, REPS2, NPFFR2, CROT, GIMAP1, TRIM71, TMEM106B, AUTS2, UBA7, HSPA5, GDF3, NLRC3, UBE2N, ZIC1, CATSPERG, CCN1, PDIA5, C11orf96, ST3GAL5, CEACAM1, SH2B3, MAPK8IP1, ELOVL6, KCNA1, ANKRD11, GIMAP4, STON2, TM6SF1, VTN, SCG2, GBA2, ADAM12, GBE1, CDH6, APOLD1, CALHM2, KIF5B, PDE3B, TM7SF3, DGCR6, ATP8B2, SKIDA1, KCNMB4, ADCY1, PDXK, ATG4A, SLC2A6, CKAP4, SMARCC2, RP1, ARHGEF10L, HSD17B12, DDX60L, HGS, MORF4L2, UBALD2, PGCKA1, LRRTM2, MGAT4A, CDR2L, ELAPOR2, UBL7, PSMG4, ITGB6, AIRE, IRS1, PLPP3, CD22, JADE3, NOS1AP, SLC16A9, NMRK2, MLF2, PRICKLE1, TMEM44, ATP2A3, AKAP12, GABRD, DUSP1, FAXDC2, IRGQ, FANK1, TINF2, NAPRT, NPNT, ADAMTSL1, ZNF99, BMP4, EHBP1, CABLES1, UPP1, SCN9A, LEF1, MGLL, SLC39A14, TTC34, TGFB1I1, DDB2, PHLDB1, CLEC4M, NPC1, TP53INP1, PQBP1, CXCL5, NCS1, ARHGEF7, TEAD4, FHDC1, MATN3, AKR1B1, FAM171B, PNKP, PLG, ENDOV, ENG, MAST4, PAN2, SLC44A1, MCAM, EFCC1, PROM1, LSR, PIM3, ATP8B4, ICAM2, HBEGF, KIF3B, TMEM100, KLHL42, GALNT10, ELOVL4, LRATD2, VAMP5, DLG3, PRORP, IL27RA, MICB, CNIH3, AMER1, MVD, H2AX, LAYN, PSD3, PCBP3, KCTD3, UBE2C, RASSF4, RAG1, EIF4G2, COL4A4, PRDM1, KCTD12, SERINC5, LRRC37A3, NPAT, RNF128, CDKN2A, CCND1, TUBA4A, MBNL1, HTRA3, RGL1, ASAP2, MYADM, TMEM205, IGFBP1, FOS, KCNJ16, RNF152, H2BC13, EPB41, UNC119B, SLC45A4, KCNA5, TMEM200A, GPR19, ZNF423, PTPN6, CALU, TNIP2, SOX18, ZNF703, SOX8, MSMP, NPPB, NXPH2, ENAM, RALA, ORC1, ZMAT3, SLC35E4, SLC22A15, RBPMS, CZIB, ST6GAL1, RBM20, CSNK1A1, RASGRP4, ULBP2, NRN1, PCDH9, C16orf89, PTPN18, VARS2, HLA-DPB1, TIFA, CCSER1, FNDC4, GIMAP6, ZNF728, DUSP23, CCNF, SLC52A2, PFKP, AP5M1, FKBP1A, ADGRL3, GBP2, HMGCS1, EIF2S2, PPM1D, NDNF, WIPI1, ARHGAP5, SIAH1, UNC119, SP140L, KIF5C, ZNF469, IFFO2, GJA4, SIGLEC15, CHN1, ANKRD1, DISP1, ISG20, CYTH3, SPRED2, CASP10, NDST1, WWTR1, ARHGAP28, TACC1, FBXL7, TRIM22, KLC2, ZNF37A, PTPN11, SELENOT, SLCO4A1, SPATA2L, BCL6B, TOX3, EXOC3L2, MTMR10, KCNF1, RASGRP2, TMCC3, EHBP1L1, ENTPD7, ANO8, MAMLD1, EPCAM, PILRB, ARHGDIA, MAPKAPK2, SAMD5, NUP62CL, TKT, FASN, FDPS, BCAS3, MED10, THUMPD1, ERMP1, HLA-DRB1, STOX2, SORBS3, MAGT1, KSR2, ZNF793, IDI1, HEG1, SPAG5, PAWR, PLAUR, CAMKK1, POLR3D, ST6GALNAC4, TRIM44, CHRNA5, ITIH2, TRIOBP, MYC, CARMIL1, DCDC2, LIPC, ITGA2, HHEX, MTCH1, ATP11A, CDC42EP4, WNT3, PDGFC, SEMA6A, USP11, SYNGR2, ENPP2, PDE8A, FERMT3, C6orf62, OCLN, TRIM66, NPR3, LHX1, CREG1, GOLPH3, SLC1A4, NR4A1, GAS2L1, TSPYL5, TERF1, CAMSAP3, SLC41A1, ATP9A, SIDT2, ZNF98, TBX3, DDI2, IGSF8, ELFN1, KIF14, PPP1R3B, ZDHHC13, MYO1E, FAM219A, ACSL4, MME, UNC5B, HTATIP2, PTPN9, ODAD2, SLC10A3, GABRQ, SENP7, UBE2J1, NCLN, MYL5, CAP2, H2BC17, CD24, DYRK3, FMN2, APOC1, MEF2D, FZD1, EHD3, NFIB, CYTH4, GPX8, CADM4, LRMDA, ARL15, RASD1, IGF2R, SLC16A13, TUBA1C, NAB1, ACSM3, MON1B, HTR1B, DUSP4, CCDC68, ICA1, PLXNA1, GNS, PPFIBP1, STMN2, PISD, DNASE2, ZDHHC20, OAS1, CCDC178, RASGRP3, MYO5C, CHEK2, DUOXA1, HIVEP3, RNF8, PTPN7, SLC7A7, CRTAC1, FGFR4, PGK1, RNF40, AP1S2, SH3RF2, FABP5, PDLIM3, IL6R, VPS13C, CCT2, FN3K, ADORA1, MMP10, GABRR2, TBC1D10B, RCE1, FSTL3, FURIN, CHCHD2, RCSD1, ID3, TMEM164, CLDN18, GPR157, DNTTIP1, CAV1, KCTD15, CILK1, EBF3, ZPR1, SOWAHB, CTSC, HIP1R, ANGPTL4, DAG1, TWF2, GAS6, FOXA1, CDYL2, ABTB3, TRAPPC6A, TLE4, SNX9, CLDN4, MAFF, MID1, LAPTM5, EFS, GAA, ZC3H12C, TNFAIP2, TLE3, ADAMTS3, FGF12, MCF2L, DNAAF6, GIMAP8, MPP4, RNF144A, CPA2, RASSF5, SNCAIP, HACD1, STARD8, MARS2, DUSP14, EDEM1, ASPHD2, CDC37, TANK, ADAT2, ATP13A3, RUNX1, NCF2, STARD4, FNDC5, KCTD10, ZNF155, FLT4, VAMP8, DEAF1, ANK1, TBC1D8, PLCD1, CACYBP, GBP4, SPAG9, EFCAB14, RARG, JAK3, RAPGEF2, SH2D2A, IRF2BPL, GCNT3, HSPA8, HAVCR2, NAA30, ATP6V1D, GRAMD1B, H3-3B, BSG, ZNF596, ITPKB, ZNF532, ZNF628, TEX264, DOCK4, ICAM3, BCAP29, SEPHS2, CHST2, ACACB, ST3GAL1, ABHD17A, NIPSNAP1, B3GALT5, RASIP1, CAPN2, ARPC5L, LRP5, CA2, GNGT2, CRACDL, RHOH, LDLRAD4, ST8SIA4, ABI3, HES2, VANGL1, TBX15, MAP3K6, BCAP31, CARHSP1, TSPAN2, ADSS1, TUBB6, CLDND1, CA11, ARHGEF15, PTPN13, IL32, SCARF1, INSR, JUNB, ZIC5, HAPLN1, ZC3HAV1, MAP1LC3A, ZNF616, FADS1, SERPINA6, DACH1, LCLAT1, ETNK1, H4C13, DGKD, EXOC6, SHANK1, CDH13, PLVAP, SDC4, FAM174B, CBLN1, MTMR6, PCYT2, TTC38, NET1, TLNRD1, IL31RA, CHI3L1, PTCRA, SOCS2, KLF9, PAFAH1B2, CCDC159, RTN2, RRM1, CENPF, PHLDA2, NRCAM, B4GALNT4, ITPRIPL1, SQLE, MIDN, NREP, PPP2CA, CASP3, MGAM, AOPEP, FRMD3, LPIN1, GATAD2A, NOX4, SMC1A, DUSP10, PCGF5, CHST6, CDCA5, PPP3R1, KCNN3, TBC1D24, SOST, INHBB, VWCE, SHC4, FRMD8, MEGF6, SLCO2B1, C1orf226, CD40, SPPL2A, APCDD1, CGNL1, TP53I11, RAB11FIP1, SLC35G2, RPH3AL, RIGI, NCALD, EIF1, SH3GL1, TNFRSF11A, MACO1, ARSD, LRP6, PCDHGC3, PTCHD1, TMEM74B, TBC1D1, GPRIN1, NINJ2, FOXL2NB, MTA3, HSPA2, PIM1, CTNNB1, SPACA6, XXYLT1, POM121, PPP2R5C, TRAK2, SLC12A2, PLCB4, TAPBP, FILIP1, RO60, CMTM6, NRROS, SWAP70, PRSS2, IDUA, FZD4, ZC3HAV1L, MGST3, GTF2I, TLN1, PRKAR1A, GIT1, SMC5, SEMA3D, COMMD2, PTGS2, ABHD14B, LDB2, RTL10, PRXL2B, STAT1, LEMD3, SERPINB6, LDHA, LNX1, FUCA1, RAB35, ARHGEF26, FAM110A, GCLM, SFT2D1, CGN, TBXA2R, SKAP2, USP53, SLITRK5, COBL, EFNB3, NAGLU, ERAP1, PCDH12, CCDC136, LRRC8D, CEBPG, PLXNB3, RASL10A, LRP8, PLXDC2, P3H1, KCNJ12, MAD2L1, SLC16A4, ANKDD1A, RAB15, PALMD, RIN1, HOMER3, ADCY3, ACP6, PKN3, TMEM178A, HMCES, SPATA18, DPY19L2, ZNF429, IFI16, CD276, ZNF606, LMNA, GCNT1, CFL1, LPAR5, CDC20B, PDE5A, ZNF561, GNA11, CEP68, NFIA, MCCC2, FUT8, ARMC5, SEMA3G, MCC, SERPIND1, EFR3B, FADS2, H2AC11, UNG, NTNG1, MCM10, USP25, FDX1, CDC123, CASP7, GDI1, LYPD6B, ACSM1, NSDHL, PCDHGA1, BAIAP3, PPP1R9A, SLC6A17, CHST11, MICALL2, DPP9, EBF4, NR4A3, IL16, PDE4D, TMCC1, FSCN1, JOSD1, SORCS1, SPTLC2, ZCCHC14, ANKRD40, AK4, F2, ERG28, RASSF3, RNF157, SERPINE1, C5AR2, ADAM33, HK1, SACK1F, NR1H2, TRIB3, TRPV2, NTPCR, SMAD6, HMOX2, PLSCR1, SH3YL1, ADA, APOD, SGK1, ARHGAP4, PDIA3, NR3C1, HMGA2, DES, KIF21B, SPRED3, SIK2, PRPF40B, TRIP10, H2AC8, PRPS1, SNX33, YJU2B, PLOD3, SLC25A16, NHERF1, VKORC1L1, CFAP251, CAB39L, RFLNA, THSD7A, SEMA4B, SREBF1, PLAU, UHRF1, SOX7, SCARB2, SLC35F2, ITM2A, GCNT4, CDK1, CBR3, FAM241A, DNMT1, TLR6, PYROXD2, PHF19, FBXO22, RFTN2, ATP2B4, FBXO25, CPT1C, PCDH19, SMOX, DOCK11, MBNL3, RAB17, OSBPL3, SMURF2, ZBBX, NAGA, PHC2, PLPBP, LRRC61, MYOG, SP8, NRIP3, TRIM38, H1-10, H3C11, WDR86, ACOT9, STX1A, LRRK1, LTK, TMEM39B, NIBAN2, POPDC1, TP53INP2, PDE12, LBH, HS6ST1, SERPINH1, PLA2G12A, MTMR12, CSTB, PRSS23, APBA1, H3C8, TMEM97, HES7, SLC4A8, GPR63, FYN, GDPD5, ELK4, SERPINA7, RNF41, TEK, COL27A1, PDLIM4, ACVR1, MYO1D, KIF2C, SH3PXD2A, TPP2, DUSP5, TTC28, MAPK1IP1L, IRS2, TOR4A, CPNE2, KANK2, VEPH1, DNAJC15, DDX39A, BBS2, QSOX1, ACKR3, IFT140, EXO1, DGKK, ETV5, FXYD6, KITLG, SLC25A5, FREM1, PTGER3, STX4, USP9X, HOPX, HIF3A, PURG, SPRY2, PTGS1, B4GALT3, RFX8, TNIK, BHLHE40, SEC14L2, ATP1B1, MAML1, SEPTIN9, HEATR5A, SP110, GSTK1, BCHE, NHS, LIPA, DRAP1, JPH1, AFAP1L2, ADAMTSL2, SH3BP1, HAS2, SERPINB8, PSMC4, DYNLL2, EPHA4, RAP1B, SPRY4, DENND2A, AFP, SF3B4, RAC2, RHOG, ABT1, RALGDS, ARHGEF5, ZDHHC5, NDRG1, ALDH2, NANS, AGRN, HPX, BABAM2, GAS1, LIN7A, COX8A, PARD3, TNFSF10, SUMF1, BTG2, ITGB5, CXADR, MAFK, PIDD1, EXOC8, SELENOP, RAP2A, TRIM16, H2AC12, ABTB1, PRELID1, RAB11FIP5, IFI44, ADGRE5, RIPOR1, MMP9, COL6A1, CA8, FCN3, NAV1, RIMKLB, APRT, MASP1, LRRTM1, KIF15, TACC2, ARHGAP24, CLIC4, CCND3, SHTN1, RMND5B, GALNT1, MYB, PPP1R15A, PTP4A3, DMKN, CSRNP1, ZFP14, STING1, S100PBP, BEND7, SLC33A2, GSR, ITGA8, LRRC32, FAT4, PLEKHA2, SENP6, COX7A2, FANCA, LTB, ST3GAL4, EFNB2, SLC35A3, GRB2, FZD5, PLCB3, SH3TC2, ERO1A, SDCBP, RBCK1, EGLN1, RGS6, ZNF493, SH3TC1, GATA6, SAYSD1, MTRF1L, LMNB1, PXDC1, KAT2A, ARPC3, MEIS2, FER1L6, CERS4, SIPA1, DCLK2, CMPK2, UST, PDK4, GRIA2, MMP15, PGAP4, KCTD5, CD44, KIAA0040, LPL, VPS37B, SHKBP1, MCL1, ERCC1, FBXO34, AAK1, FRMD6, AFMID, MINDY2, SYNE3, TMEM169, DDIT4, CYFIP1, GRK6, SELP, GNG2, CBL, RAB30, SP100, ACTR2, NUP160, CDKL1, PIK3R3, DLGAP5, ZNF397, NRK, CORO1B, RNF149, ZNF521, MKNK2, DNM3, LONRF3, SNRPB, HSD17B6, GALNT8, SLC67A1, FBN2, TGM2, RND1, C3orf70, GOSR2, CASP6, DBNL, PCMTD1, STC1, GSDME, RAMP1, SLC43A3, NEK10, ADGRG1, ITGB1, GJA5, NIPAL2, RRP36, ITM2C, EXD3, DOP1A, PREX2, PLEK2, DISP3, PLAT, LRRC59, NCKAP5, TMEM158, DPYD, CHRNA7, DMPK, GLA, TIE1, NRGN, HABP4, CDKN1C, PSMD10, TRAF4, TEAD1, GSTA4, GJB3, SEC14L1, STAB2, LDLR, PIP5K1C, RAPGEF4, PARP8, CRYBG1, ARHGEF28, VBP1, GBP3, SELENOK, SHISAL1, MSRB3, CYB561, STARD9, CHML, MPZL1, TRIM47, KAT2B, WT1, NFKB2, DSC2, ACLY, NETO1, ZFTA, PKD1L1, PDCD4, GCOM1, SHFL, CD14, SLC25A25, SRC, PLD5, HLA-C, SEMA4C, PIK3R6, TMTC1
Column: mmc4.xlsx-RNA-seq_DEGs_exp_2-Unnamed_0

Paper: PMC12145837
